Paper: PMC5548860
Source: Rummagene, which extracts columns of genes from supplementary tables. Genes are given as human symbols even where the study used another organism, and not in the table's order.

Column: 41598_2017_6106_MOESM5_ESM.xlsx-WC_hotspot_151-Gene
Caption: mutant allele frequency of all 2800 hotspots in both WBC and cfDNA (Supplementary Table **S4**)  Table S4
Genes (47): ABL1, AKT1, ALK, APC, ATM, BRAF, CDH1, CSF1R, CTNNB1, EGFR, ERBB2, ERBB4, FBXW7, FGFR1, FGFR2, FGFR3, FLT3, GNA11, GNAQ, GNAS, HNF1A, HRAS, IDH1, IDH2, JAK2, JAK3, KDR, KIT, KRAS, MET, MLH1, NOTCH1, NPM1, NRAS, PDGFRA, PIK3CA, PTEN, PTPN11, RB1, RET, SMAD4, SMARCB1, SMO, SRC, STK11, TP53, VHL
